Paper: PMC8241782
Source: Rummagene, which extracts columns of genes from supplementary tables. Genes are given as human symbols even where the study used another organism, and not in the table's order.

Column: ijmsv18p3026.nxml--Genes; ijmsv18p3026.nxml--Hub-genes_15_up-regulate
Caption: regulating the hub-genes through conducting the correlation analysis of hub-genes and predicted miRNAs (Table **4**)  The process of identified six miRNAs that may be involved in regulating the hub-genes (A-D)CXCL1CXCL3CXCL5CXCL6CXCL8CXCL11CXCR1DRD2FPR2GNGT1GNAT3HCAR2HTR1DOPRD1PPYHub-genes (7 down-regulate)C3CX3CR1GRM8HTR1BPTGER3SUCNR1SSTR1
Genes (22): PPY CX3CR1 CXCL3 DRD2 SUCNR1 GNGT1 CXCL1 HTR1B FPR2 GNAT3 CXCL11 CXCL6 PTGER3 OPRD1 CXCL5 CXCL8 GRM8 C3 CXCR1 HCAR2 SSTR1 HTR1D
